Paper: PMC11394201
Gene lists read by software from the paper's tables and supplementary files (Rummagene). Names were converted to human gene symbols, whatever the organism studied; row order is not kept.

Column: animals-14-02476.nxml-Table_1-Gene
Genes (19): ACTG2, CLDN1, CLDN3, CLDN4, CNN1, DES, GAPDH, MYL9, MYLK, OCLN, PCK1, PCK2, PCP4, PDLIM3, PDLIM7, PPP1R14A, PYGM, TPM1, TPM2

Column: animals-14-02476.nxml-Table_2-Gene_Name
Genes (18): ACTG2, CLDN1, CLDN3, CLDN4, CNN1, DES, MYL9, MYLK, OCLN, PCK1, PCK2, PCP4, PDLIM3, PDLIM7, PPP1R14A, PYGM, TPM1, TPM2
